Paper: PMC12853889
Source: Rummagene, which extracts columns of genes from supplementary tables. Genes are given as human symbols even where the study used another organism, and not in the table's order.

Column: 13046_2025_3618_MOESM1_ESM.xlsx-Table_S1-NETs_symbol
Genes (36): SH3BGRL3, KCNN3, HP1BP3, GSN, PGK1, VIM, SIGLEC9, ACTG1, TLR4, PGD, PFN1, MAPK1, TGFBR1, CSF2, ACTN1, HMGB2, ENO1, ANGPT1, CDC42, RAC1, PPIA, MYD88, GAPDH, MYH9, PRRT2, CXCL12, PKM, ACTN4, TMSB4X, AGER, SIGLEC14, ACTB, HMGB1, FCGR3A, RELA, MOK

Column: 13046_2025_3618_MOESM1_ESM.xlsx-Table_S1-Ensembl
Genes (34): PRRT2, GAPDH, PPIA, TGFBR1, MYD88, ANGPT1, SIGLEC9, RAC1, CSF2, TMSB4X, GSN, PFN1, TLR4, SIGLEC14, MAPK1, PKM, PGK1, HMGB1, KCNN3, ACTB, CDC42, RELA, PGD, VIM, MYH9, FCGR3A, MOK, ENO1, CXCL12, HMGB2, ACTN4, ACTG1, HP1BP3, AGER

Column: 13046_2025_3618_MOESM1_ESM.xlsx-Table_S2-M1_macrophage_marker_genes; 13046_2025_3618_MOESM1_ESM.xlsx-Table_S2-Unnamed_3
Genes (24): IL12B, CLEC7A, CCL2, CXCL10, CTSC, KYNU, TNFSF8, CD276, IL4I1, CXCL16, MSR1, SIGLEC1, IL1A, TNF, CSF1R, IL23A, IL6, IDO1, VEGFA, CCR7, TGFB1, CD40, CD163, MMP14

Column: 13046_2025_3618_MOESM1_ESM.xlsx-Table_S3-C_VS_B
Genes (16): MAS1, ADGRG1, EPHA2, DNAJC25-GNG10, OSM, LRRC20, TBX21, SDC1, GPR141, CX3CR1, MMP3, CXCL3, RIPPLY2-CYB5R4, KCNF1, GPRC5A, IGFN1
